Paper: PMC8455867
Gene lists read by software from the paper's tables and supplementary files (Rummagene). Names were converted to human gene symbols, whatever the organism studied; row order is not kept.

Column: mmc1.xlsx-TableS4_HexNAcSitesIDs-GeneNames
Caption: Supplemental Tables S1–S8
Genes (575): DAG1 HEXB TTC17 ST3GAL5 IDS CD164 TTYH3 LRP11 ITGA5 UGT8 ADAM19 MFGE8 FREM2 TSPAN1 MANBA GLIPR1 THSD4 CREB3 PTPRM DNASE2 BST2 PGAP6 LAMC1 C5orf15 CALU STIM2 COL6A2 SEMA3C PLBD2 CERCAM PXDN KIRREL1 POFUT2 NAGLU PTGFRN LIFR ALCAM ATP1B3 LAMB1 SLC44A1 LRP1B LGMN GNPTG ACP2 DCBLD2 TNC TMEM9 SGSH IGF1R SLC7A1 TMED9 ITGA6 ITGB4 KIAA0319L ARSK NOTCH1 POMGNT2 CTSC TLR3 AGRN LOXL3 TMEM106B GXYLT1 MME ITGA3 IKBIP RCN1 CPVL GINM1 HMGCR ECM1 CHSY3 KIAA1549 ADAM15 APMAP RNF149 NT5E GRN ADGRA3 ITPRIP GAA APP B4GALT3 SPPL2A EDA2R HGSNAT SGCB GLB1L SCARB2 ANGPTL2 PRNP CDH12 PIEZO1 LRP5 LGALS3BP LRPAP1 IL13RA2 CXADR PLAUR CRIM1 FOXRED2 SUMF2 ASAH1 CEMIP MCAM TSPAN3 P4HA1 CSPG4 GPRC5A TXNDC15 ATRN CDH13 LRP1 NEGR1 PCDHGC3 FAM234A TMTC3 PDS5B CACNA2D1 CELSR2 ICAM1 IFI30 INSR CNTN1 UNC5D IL24 CD68 CD47 WNT5A ATP6AP1 ECE1 SEMA4C GBA1 LAMA4 HAPLN1 PTPRJ GPC1 ARSB GANAB IGSF8 COL6A1 ERGIC2 CLCN2 ADGRG6 SEL1L MELTF ST3GAL4 TXNDC11 POMT1 SERPINB7 GPNMB LAMB2 P4HA2 TFRC NPTXR SLC39A10 UGGT2 CD74 TSPAN13 HEG1 AMIGO1 PLD3 LRP10 TM4SF19 FICD ITGA4 CLPTM1L CADM1 TMEM62 JKAMP GNPTAB GNS NAGA TRPV2 PAPPA DPP7 PLXNA3 ATF6 NRP1 THBS1 MYORG DPY19L4 LMAN2L CTSZ P3H1 SMO IGSF3 TMEM106C P3H4 NPC1 FKRP HLA-C ATP5F1C LTBP3 PIGT TYRP1 ERBB2 LEMD3 NPC2 COLEC12 C3 ATP6V0E1 MICA SUN1 SEMA4G LOXL2 TMEM181 LCN2 FKBP14 CNPY3 BSCL2 SEMA3A ERO1B GPR37 TCTN2 ITGA1 PTPRK PLXNB3 TM2D3 FAT1 CTSD QPCT EIF2AK3 HLA-DMB SIL1 CASD1 OSMR BTD LDLR PCYOX1 SUMF1 PEMT CERS2 TOR4A VSIR ITGAV SSR2 IL4I1 ASPH ATF6B CD109 ROR1 CD200 ADAMTS15 PROCR TMEM231 C1RL ATP6V0E2 COL5A1 CFH SEMA4D TMEM259 TMEM87A SEZ6L2 EMC1 CNN3 SPPL2B HSP90B1 TGFB1 HLA-DRB4 YIPF3 HLA-A ERAP1 ANO6 POGLUT1 FKBP9 VIPR1 GLG1 GUSB SOD3 PIGS GCNT2 NEU1 B3GNT2 HSPA13 SLC12A9 F3 CTSA HM13 PCSK7 PLAT FKBP10 SUCO WFS1 ITGB1 PLPP2 TPP1 PLXNA1 NCSTN GLMP ENG BGN HLA-F NAAA P3H3 GALNS SLC12A6 SLC6A15 NBL1 MRC2 HYOU1 RNF13 BMP1 BTN2A1 TMX3 SERPINE2 ERAP2 SEL1L3 CDC50A CEACAM1 ROBO2 IL12A B4GALT5 BPNT2 MPZL1 MGAT2 BSG SUSD2 ATRAID GGH GPR107 TMEM131 CELSR3 PLXNB2 DSG2 TSPAN14 LAMP2 SYPL1 TNFRSF21 AGA LEMD2 TRHDE RPN1 GRIK2 SGCE TM2D1 EXT2 FAP CPA4 MET METTL9 ENPP1 NECTIN1 TMED4 FZD1 ANPEP CSF2RA GSS STIM1 CD276 COLGALT1 POFUT1 CHRNA5 CNTNAP1 LRP12 HLA-DPA1 CD96 TMEM67 PPIC ICAM5 CHSY1 UST ERLEC1 PLOD1 CLDND1 MAN2A2 GLB1 PLTP LRP8 EFNA5 SLC3A2 MOGS L1CAM GPAA1 CTSL MIA3 EMILIN1 HLA-DPB1 CHST3 SV2A FBN1 LAMP1 NUP210 HLA-DRA ITGA2 PPIB SEMA7A COL5A2 MEGF8 SIDT2 EMC10 ENTPD5 CD55 ABHD12 PCDH1 SSR1 PRSS23 NXPE3 ITGA7 IL31RA EGFR CNNM4 H6PD TENM3 SCARB1 SLC1A5 TRPV4 PDGFC BCAM CCDC88A PLOD3 ROBO1 HEXA TNFRSF11B GLA THBS3 CHPF2 LIF IDUA EOGT LY6K SLC15A4 ATP6V0A2 EPHA2 LOXL4 ITGB5 TOR2A CTSF SMPD1 POMK MAN2B2 SIAE HS2ST1 ERBB3 CLU SEMA4B COL12A1 PTK7 CRELD1 HPSE TM9SF3 PPT1 SCAP STT3B PTPRO LAMA5 PANX1 TAS1R3 QSOX1 LRIG3 CRELD2 GLCE EMB GLT8D1 ADAMTSL4 GOLM1 PLXNB1 PCYOX1L PCDHB6 SLC39A6 ITGA10 SULF2 POGLUT3 FKBP7 ATP1B1 OGFOD3 ABCA2 DSE SEMA3B LAMA2 CLN5 SLC2A1 ADAM9 AEBP1 IGFBP3 OSTM1 CLSTN1 ITGB3 CRTAP CD63 CLPTM1 FSTL1 C1orf159 TOR1B CADM4 NCEH1 TM9SF1 PBXIP1 CREG1 SLCO4A1 ADAM10 SLC43A3 POMT2 GGCX CLIC1 LIPA MCOLN1 SORT1 PGAP3 CD46 M6PR PLOD2 NCLN TYR P2RX4 TMEM87B LMF2 CD151 CD44 ADAMTS4 PRKCSH CTBS EXTL3 AXL STT3A CD40 RNASET2 PLA2G15 CD70 MBTPS1 SLC26A2 B3GLCT APLP2 PSAP FST CD59 EDEM3 MAN2B1 SUN2 SLAMF7 TIMP1 IL6ST CHST12 ADAMTS12 SLC12A7 LNPEP HSPG2 TPBG POPDC1 COL2A1 MINPP1 ARSL NUDCD2 ANTXR1 PKD2 ITM2C CEMIP2 PIGN SERPINA3 ITPR1 PRCP ITM2B CPD SPARC PON2 LRP6 POGLUT2 ERO1A ITGB8 MGAT4B CTHRC1 ADAM17 ASIC1 ITGA11 HLA-B IGF2R SLC4A7 CD274 GGT7 IL17RA CDH2 SLC12A4 PTPRF CFI HFE

Column: mmc1.xlsx-TableS5_dHexHexNAcSitesIDs-GeneNames
Caption: Supplemental Tables S1–S8
Genes (34): CTSD APMAP L1CAM CD47 GLMP NPC1 CD59 GAA ALCAM MAN2B1 IKBIP CD276 LAMP1 GNS LAMC1 CDH13 CREG1 MPZL1 CDH2 ITGB5 CEMIP2 CTSC PIGS TSPAN3 AGRN TMEM87A CD63 CTSZ NT5E HLA-B LGALS3BP LAMP2 PPT1 IGF2R

Column: mmc1.xlsx-TableS6_HexNAcSitesQUAN-GeneNames
Caption: Supplemental Tables S1–S8
Genes (429): ERBB3 CTSD CRELD2 ITGA4 SSR2 ERLEC1 HLA-DPA1 FZD1 NCSTN SLCO4A1 IGFBP3 HGSNAT ACP2 SYPL1 LAMP1 FKBP10 CDC50A SEMA3A GALNS SMO COL6A2 PLAT ANGPTL2 NAGLU QPCT ANPEP P2RX4 NCLN TYR ASPH TOR2A METTL9 ATP6AP1 CEACAM1 SUSD2 TPBG POGLUT2 SIDT2 C1orf159 APLP2 LGMN GLB1L BCAM PLXNB2 COL2A1 PLOD1 TMEM87B TMEM131 IL17RA ITPRIP IL6ST PCSK7 GXYLT1 SLC39A6 ATP6V0E1 PIEZO1 ADGRA3 TM2D1 PSAP FSTL1 SCAP CD109 AMIGO1 LAMC1 INSR SEMA4D SLAMF7 GUSB MAN2A2 SLC12A6 TOR4A ATF6B VIPR1 NCEH1 PRCP PXDN GPC1 LIF FKBP9 NOTCH1 CD200 PLOD3 CADM1 ROBO2 COL5A1 TMEM181 NUP210 SLC12A7 CRTAP EOGT CD276 RCN1 CDH12 HLA-DMB LRPAP1 POMK POFUT2 COL5A2 CTBS ITGA2 MCOLN1 LIPA ANO6 ATP6V0E2 CSF2RA ADAM19 LAMA5 PEMT ENPP1 SEL1L CTSF SLC15A4 SGCE P3H1 DSE TMEM259 MBTPS1 ARSK TMEM87A GBA1 ADAM17 LOXL3 CNN3 CTSZ SMPD1 YIPF3 PLXNB1 OGFOD3 CLN5 MET CD55 CPA4 CEMIP2 DPY19L4 ECM1 PTPRJ LEMD3 SIL1 GPR37 FOXRED2 BPNT2 EIF2AK3 CHPF2 LGALS3BP SGCB LRP12 IL31RA SEL1L3 LRP10 CPVL NAAA COLGALT1 ATP5F1C GINM1 ANTXR1 POGLUT1 ASAH1 HS2ST1 HLA-DPB1 CD74 PTK7 SLC44A1 EGFR GRN IGF2R ERO1A PLXNB3 IGF1R WFS1 LAMB2 TMEM231 LTBP3 MIA3 ATP1B1 LMAN2L FKBP14 TRHDE CLPTM1L GANAB SERPINB7 TSPAN3 EPHA2 LIFR LNPEP SLC6A15 IL13RA2 BMP1 UGT8 CD274 ADAMTS12 CRIM1 SLC43A3 L1CAM CLU CREG1 FAM234A GLA TTC17 GAA IDUA STT3B CELSR2 ST3GAL5 IKBIP SLC2A1 PRSS23 NECTIN1 M6PR BST2 P4HA2 TCTN2 TMEM67 MGAT4B NPTXR FKBP7 PLPP2 PTGFRN KIAA1549 GLT8D1 ATP6V0A2 AGRN ADGRG6 LRP5 NAGA SEMA4G PLAUR ATRN HEXA LMF2 ERAP1 SEMA3B NPC1 TLR3 TSPAN13 TMEM106B ITGA6 ITGA1 CNTNAP1 ITGAV STIM1 TSPAN1 CFI MAN2B2 B3GNT2 ITGA7 AGA ADAM9 FAT1 COLEC12 TM2D3 TYRP1 CD151 MAN2B1 MYORG HLA-C CRELD1 TPP1 PCYOX1 ERGIC2 TM9SF1 GLMP NEU1 CHSY1 SERPINA3 TGFB1 NUDCD2 DCBLD2 GGT7 TENM3 PLXNA3 SUN1 PPT1 AEBP1 ITGA10 ITGA5 BSCL2 LRP11 ITGB1 BTD H6PD HFE SLC3A2 TOR1B CDH2 THBS1 ARSL EMILIN1 ICAM5 HPSE MEGF8 ROBO1 FICD GLB1 LAMA4 ITGA3 HSP90B1 CACNA2D1 TM9SF3 APMAP APP SSR1 EMC1 MELTF CTSA NT5E SEMA3C LAMA2 PTPRK CNPY3 TNC PCDHGC3 COL6A1 MCAM PIGT CALU PRKCSH F3 CD44 CREB3 C1RL SEZ6L2 SPPL2B LCN2 LRP1 CFH TMEM106C SEMA4C AXL SULF2 GPNMB HSPG2 ABCA2 SUCO EDA2R TXNDC11 TMX3 ADAM10 SIAE TXNDC15 CSPG4 RNASET2 CDH13 POMT2 CPD SCARB2 JKAMP MICA SLC12A4 IDS GNPTG PLOD2 TFRC ITGB5 ERBB2 GPR107 ITGB8 EDEM3 MRC2 SUN2 PIGN GNS HMGCR PPIB HLA-B THSD4 GNPTAB SERPINE2 CTSL CERCAM HLA-F CNTN1 DPP7 BSG THBS3 LRIG3 TNFRSF11B PLXNA1 CADM4 SUMF2 CERS2 CLPTM1 NRP1 ITGB3 ASIC1 PRNP CD96 GLG1 ALCAM GGH ST3GAL4 LOXL4 NEGR1 P3H4 CD47 CHSY3 LAMP2 ITM2B COL12A1 EFNA5 POGLUT3 PKD2 HYOU1 QSOX1 B4GALT3 GLCE ADAMTS4 PLBD2 CD46 CTSC PLTP UGGT2 B3GLCT PGAP6 SEMA4B NPC2 GRIK2 ARSB CHST12 TMED4 ECE1 CD164 CD59 POMT1 ADAMTSL4 LRP1B PTPRM FBN1 ICAM1 CLDND1

Column: mmc1.xlsx-TableS7_pSILACres_Kchannel-Gene_names
Caption: Supplemental Tables S1–S8
Genes (1446): LAMB1 BPNT2 NME1-NME2 SUPV3L1 FKBP15 SCAMP1 ZC3HAV1 EIF4E SRSF5 TYR TOMM22 SFXN3 NUP58 TUFM BAG3 FAF2 ACTR3 GDI2 CKAP4 ATP5ME RPLP1 GPNMB REEP5 EDEM2 SLC25A20 GDAP1 TMX2 RUVBL1 HMGB1 ICAM1 TIMM13 HSD17B4 USP5 SCPEP1 MRPS28 HNRNPA0 MTX1 PDLIM1 ANXA5 RPS18 PPFIBP1 MME NDUFS6 THEM6 AIMP1 NIPSNAP2 COTL1 PPP1R18 ACP6 PTGES3 S100A16 TMCO1 RPS27A AK2 CAPG TES KRAS UQCRB SNRNP200 MICOS13 OSTM1 TMED10 IMMT HSD17B12 CPT2 RPL35 NT5E SERPINB6 HSPD1 LGALS3BP ACTN4 RAB5C IARS1 BSG ATP6V0D1 RAP1A SPRY4 PTCD3 RPS26 ALG5 NUDC CRYZ SP1 RDH14 MRPL37 PDIA4 FUS OXSR1 RPL7 EEF1D STAM2 TUBB4B CTCF NUMA1 FTH1 H1-3 PRMT1 H1-10 DARS1 RTCB AP3B1 PABPC1 ANO10 FLOT1 TCP1 PCK2 LIMA1 EHD4 ITGAV ZC3H4 DNAJC11 SPTLC1 RAB7A RAD50 NMT1 CTSB VPS35 RPL13A DLD DGLUCY CLIC4 SND1 LARP1 ARHGDIA SLC2A1 PEX19 TUBA1B BAX PLRG1 SCFD1 CAVIN3 SPTBN1 RPL23 PRPF19 VPS29 PXN SHMT2 TPD52 DNAJC10 SEL1L PSMD4 THEM4 CFL2 RTN3 LRPPRC TARDBP TUBA1C USP30 DDX5 FTL ACTG1 HNRNPAB RPL7A SLC26A2 PRDX4 ALDH1L1 TMX1 RPRD2 ALDH1B1 TARS1 YTHDF1 BLMH SEC24C GOLGB1 DDOST RPS9 UQCRFS1 RPL18 XRCC5 RPS3A ATP5PO PRKAR1A EIF3B AFAP1 RAB2A CUX1 HARS2 LAMP2 ELAVL1 VCL GAPDH LSG1 MARCKS CISD1 SURF1 RPL22 ERMP1 APMAP GLO1 RPS7 AP1G1 CTSA TACO1 TBCA RPLP0 RPL15 COPG1 SPCS2 YWHAG FEN1 TUBB6 PTBP1 SRPRB VIM SRRM1 CCT2 PAK6 RAB6A VCP TM9SF2 EIF5A SLC25A12 NDUFA9 ECI1 PSAP SMARCB1 HK2 HNRNPL ATP5MF DPY30 UFM1 ROCK2 EIF3E SPAG9 CNPY3 DYNC1H1 UPF1 RMDN3 FKBP10 ACSL4 BTF3 CDC42 OSBPL3 CNN3 U2AF2 NSF TRAP1 PTPN1 RPS4X PPP2R1A DDX17 NASP RDX KIF5B RPL18A RPL30 TXNDC12 GSTP1 NUP54 TUBB8 SF3B2 PPP1R12A STT3B MELTF ACSL3 SF3B5 HNRNPD FAR1 COA3 LUC7L3 SRRT F2R RAD23B ARL8A FUBP1 MTCH2 GNB2 MIA3 CHP1 LAP3 TTC1 SDF2L1 MRPL40 PPOX SSBP1 SAR1B ATP6V1D NOMO3 TCOF1 LEMD3 ESYT1 GNAI2 SLC25A1 PLIN2 ARCN1 GPD2 FECH ADAM9 RPS15 GLUD1 TRMT61B MRPL17 DDB1 LRATD2 HLA-DRB1 MT-ATP8 ISOC2 EIF3H NDUFAB1 NAXE MMAB B2M MRPL15 CNP NCEH1 ATL3 FUBP3 NNT PAM16 S100A6 EIF3D FKBP1A C19orf33 CAPNS1 DSTN MTDH PRRC2C GAP43 MGST1 KHDRBS1 SPR ARFGAP1 ITGA3 CPOX NDRG3 ACOT9 DYNLL1 CTSD PLEC TPD52L2 PPIB CALU MACF1 MTPN H2BC15 MYDGF IGF2BP3 SLC4A7 HNRNPH1 RPS16 RETSAT HSD17B10 NUDT21 MYH9 RMDN1 PLOD3 NUP155 IPO5 SPPL2A RANGAP1 ALCAM GHITM DNAJC3 SUGT1 S100A11 RTRAF FH SYNE1 UGGT1 MED20 IGF2BP1 SEC23IP H2AC14 COX7A2L MRPL32 CHMP4B SLC16A1 ABCF2 HAGH ENY2 AGK RAN ALDH7A1 LPCAT1 PSMD3 EIF2D AP2B1 CBX1 AGPS RBMX CS TIMM50 THRAP3 UBE2I DDX3X LRRFIP1 SPARC S100A10 EXOSC10 CCNT1 TP53BP1 SEC23A NPM1 ASAH1 BRIX1 ISCU GTPBP10 ATP5MK TOMM40 EIF4G1 POGLUT3 MEAK7 ITGB3 ITPA CEMIP2 SLC25A19 PI4K2A MOGS CSTF3 HSPA4 ERH G3BP1 ADAM10 NDUFA7 TIMM10 PSMC5 NUP205 DECR1 EMC1 ALDH18A1 PRRC1 DNAJA1 ACAA2 RPS5 GNAS SPCS3 RPL14 MSN PSMD8 PSPC1 GMPS PSME2 GNS BUB3 PIP4P2 PON2 CDK11B HCCS ITGA6 NQO1 LDHA QDPR CDO1 TMED2 STMN1 RPL29 CBX3 SUMO3 ALDH2 PHB1 MAP1B PREB SRPRA CCT7 SLC25A10 SNU13 MRPL48 MGME1 CLINT1 VDAC1 HDGFL2 EIF2S3 STX12 SQSTM1 CISD2 NDUFS4 DBNL SNRPD3 PAICS SCRIB MCFD2 PARP1 AKR1B1 STIP1 GATAD2B ENO1 TRPV2 ATP1A1 RAB5A NAP1L1 CCT5 SAFB RAP1B RRBP1 NSUN2 TXNDC17 TIMP1 HMGB2 TRIM28 CTNNA1 SMNDC1 ITGA5 EXOSC7 ERBIN SLC30A1 RHOT2 PSMC1 RTN4 SNRPD1 ACADSB MT-CO1 MCTS1 PGK1 TSPAN14 CHCHD2 DDX39B PARK7 ITGB5 FHL2 HTATIP2 PLS3 RPL27A GOPC CTNND1 GOLGA4 DNAJB12 FDX2 CBR1 PFDN2 VTA1 PPA2 CACYBP TM9SF3 FKBP7 PSMA3 COL2A1 RCN1 UCHL5 VAPA GOLPH3 CDC37 HMOX2 RAB1B ILF2 RARS1 TRIP11 SLC25A6 RANBP2 NUP153 FABP5 NEU1 PRDX5 MRPL22 OPA1 OLA1 ANXA6 GSN HYOU1 CYB5R3 ST13 RHOG NBN PDHX RPL21 HSPA9 TUBB3 RAE1 ATP5PF PABPC4 RPN1 PCBP1 HNRNPH3 PVR HLA-DQA1 CYC1 PRPF8 GLG1 RPS19 CFL1 PSME1 ITPR3 PPIF CD44 DARS2 NDUFB10 HNRNPUL1 ATP5F1D GLRX3 SMIM20 PRDX2 HMGA2 ACOT2 EZR NUP62 HDAC1 AKAP12 RBM4 NPEPPS NPC2 HLA-DRA PDIA3 PPIH API5 PHF6 ACBD5 MRPL30 NDUFAF2 UAP1 UFSP2 LYPLA2 PPP1CB MRPS30 PRPF3 NSFL1C RAB18 CAPZA1 PSMD2 FKBP2 CNOT1 MRRF AK3 RECQL FUNDC2 DCTD RPL12 CKAP5 COPB2 MRPL33 YWHAE MDH2 TXNRD1 EEF2 HIBCH HACD3 PSMC4 DHX9 ACBD3 KGD4 ZFR MANF EEF1B2 NHERF2 GPI SLC25A4 CAP1 LMAN2 GRHPR CCDC90B TAX1BP3 SRRM2 PITRM1 IDH3G SSR4 CNBP UBE2N PSMC2 MTA2 RPL38 OXCT1 RPS14 MRPS23 ACO2 TIMM23 RPS15A LSM2 TMPO TOR1A PDAP1 AFG3L2 CLTC HK1 FKBP4 NUCB2 PRDX3 SUPT5H GSTK1 PSMA7 ST3GAL4 SLC35G2 HNRNPM ENDOD1 CPSF6 ME2 AHNAK2 NOP58 POLR2A GPX1 SARS2 ETFA IQGAP1 MRPS5 TALDO1 TFRC C1QBP DNAJB11 GALNT1 IKBIP COQ3 CSNK2B FAM120A DPY19L1 ADNP TOR1AIP1 ECI2 PPTC7 MYO18A ABHD10 SMARCE1 PEX11B TOP1 VDAC2 EIF3F SLC25A22 SLC25A3 SFXN1 GSTO1 HEBP1 NUP35 STOML2 ESD COPZ1 ATAD1 RAB1A CNOT12 PFDN5 PLOD1 ZYX HM13 PIP4P1 SDHA MKKS PSMB1 MRPL41 USP39 SARNP SSR1 NUP107 LRRC47 TM9SF4 MRPL1 FKBP9 AIFM1 CELF1 MRPL28 PSAT1 SLC25A5 MRPL12 MTHFD2 CTSC PRXL2A RHOC CD74 CHCHD3 ENO2 RUVBL2 DLST NIT2 CMC1 MMP14 CANX ATP2B1 H1-4 FKBP8 GNPAT PSMA2 TPM4 PPA1 CALR GLA PES1 RRP12 PPIA AGFG1 EIF3C PUF60 RAB11A XRN2 RAB14 SNRPA1 AP2A1 CALD1 YWHAQ EPHA2 NDUFV1 EIF5 MRPS27 TCEA1 MESD HSPA5 CSTF2 NAPA PSMD12 VAPB DLAT CTSL HADHB LMNB1 TIMCC LRRC59 NME1 IARS2 CALM3 ACOT13 MTAP TSLIG3B ACAA1 PABPN1 TMX3 CRIP2 CDV3 CAV1 RPL8 GALNT7 GLB1 RPS6 ARPP19 HSPA8 RBBP7 NIBAN2 RSL1D1 SCAMP3 DHX29 NDUFV3 NDUFA5 LAMTOR5 HSDL2 DPF2 ITPRID2 GFM2 TOR1AIP2 PPIC SERPINB1 PDPR ALDH4A1 SLC3A2 ADRM1 NFS1 NAMPT COPS2 FLNA PUS1 ARPC1B RBX1 SRP72 COMT CAVIN1 SERBP1 FLII HSPE1 YME1L1 SLC25A13 APEX1 LGALS1 PFKP TNPO1 GBA1 GART TIMM44 SUCLG1 RPL11 COX17 SLC1A4 SMARCA2 HSPA13 P4HB DCUN1D1 ETF1 GOT2 ARFRP1 RPS25 GCSH PSMA6 PLOD2 MRPS17 NAP1L4 AIMP2 HADH AP3M1 RPL28 TBL2 FSCN1 GRPEL1 HDGFL3 YWHAB RCN2 ALDH3A2 PALM2AKAP2 KATNAL2 DIDO1 TSFM CCAR2 DPM1 AP2A2 RACK1 CRELD2 NDUFS7 ACOT7 MCM2 ATP5F1A MYO1C SCRN1 HMGA1 EIF4G2 GRSF1 BCAP31 GALNT2 LGALS3 NIT1 EPRS1 ERP29 SUMF2 LAMP1 SPCS1 COX5B NDUFS2 ACLY UBA1 CHAMP1 CCT8 EIF2A HIBADH RPS29 HNRNPH2 KPNA4 RPL9 RALA PGAM1 XRCC6 EIF1 TMT1B BAG2 ATP2B4 SUCLA2 ALDOA LNPEP LETM1 RPRD1B TAP2 ZW10 ARL1 GNB1 HSP90AA1 SUMF1 ATP5F1C CHLSN SLC25A24 GPRC5A SDCBP SLC38A2 TXNDC5 SRP14 CPSF7 EDC3 IVD SNRPD2 CSRP1 HTRA2 NUTF2 ANPEP ASPH RAB5B CHCHD6 SCARB2 HACL2 DENR MRPL13 COX6C CLPTM1 TXN RPSA SPRYD4 ARHGEF2 MATR3 NPLOC4 YARS2 MIX23 NDUFAF4 KTN1 MVP SSB PYGB MRE11 CLIC1 ITGA2 RPL3 MRPL54 FASTKD5 TRNT1 HACL1 NENF ECHS1 SF3A1 COX7A2 PSMA5 P3H4 XPO1 RPS10 ARL15 HNRNPU ATP5PD COX4I1 FAHD1 RPL35A GFM1 NDUFS1 GNG12 MTX2 NUCLEOLIN EFTUD2 HPCAL1 AP2M1 KDSR CNPY2 ACADM GULP1 HP1BP3 TMEM214 OAT MARCKSL1 HNRNPF YWHAZ VDAC3 RPL23A SUCLG2 ESYT2 HLA-A EXOG TAGLN2 EPB41 CAPZB LARP7 TPP1 ATIC PIGK NDUFS5 ZNF622 SNRPF USP14 STOM MRPL43 PTGES2 ACTN1 PML H1-5 SCCPDH MYOF HSPH1 MCCC2 SERPINH1 RPS11 ANXA2 YBX1 ALDH1A3 HSPB1 CTTN RPL31 VAT1 RAVER1 ERAL1 HSP90B1 ABHD14B WARS1 NDUFS8 IDH3A PTRH2 KPNA2 CAND1 SOAT1 P3H1 APP KIF2A MCAM SYMPK PRKAR2A LMNA GPX8 COPA PFN1 RAB13 FAS ECE1 ATP5PB CLCC1 TGOLN2 DDX46 DDX21 SRP19 SFPQ APOO CLPB RPL4 ATP1B3 PRDX1 EIF3G NUFIP2 PA2G4 CHMP6 CPD DCP1A EMC3 WDR1 BASP1 LDHB S100A13 PCNA UTRN PDHB FKBP11 NACA MYH10 KPNB1 PRKCSH ALDH9A1 PSMA4 ATOX1 NUP50 JPT1 LMAN1 CHD4 DDX39A NIPSNAP3A GOLIM4 SMARCC2 ATAD3A PSMC6 CDS2 MLEC RPL24 GLS MED1 SNAP23 EMG1 LRP1 PURA BCLAF1 SNRNP70 MRPS25 NDUFA10 CPNE3 CORO1C HCFC1 OCIAD1 ATP1B1 PARN PDLIM4 RAB21 DNM2 NAPG PKM PCYOX1 ERLIN1 CIRBP EEF1A1 BCAP29 TRMT10C DHRS7 FLNB NFXL1 ATP5MG ATP5F1B MRPS22 NFU1 RAC1 LSM14B SEC63 MRPL27 AHNAK COX5A SRSF11 ACTC1 CTNNB1 MRPL3 CYP51A1 PLXNB2 STRAP ILF3 GANAB DBT HINT1 STX3 HNRNPR SNRPC PEBP1 MAPK1IP1L TRIM25 ARID1A HADHA RDH11 ECH1 DEK CT45A3 PICALM HSP90AB1 SRP68 RAP2B CSE1L AKAP8 OXA1L DDX42 TM9SF1 POLDIP3 CLCN7 ATP6V1H NIPSNAP1 RPS17 NPC1 PSMD13 PRDX6 CLPP PDS5A ACAT1 HMOX1 RPN2 NDUFB6 SOD2 TOMM70 ALYREF DBN1 DRG1 VAC14 MYBBP1A TKT KPNA1 PDLIM7 CNN2 DUT IGF2R PRPF4 FDXR MRPL46 SYNCRIP HDAC2 RBM3 MRPL53 ERAP1 PYCR2 FASN PCBP2 SLC43A3 MRPL45 TUBB DNAJC25 NDUFA12 TAMM41 MBOAT7 EIF6 SF1 DEGS1 PLIN3 TPR MTHFD1 RPS12 TGM2 CCDC47 PRPF31 SRP54 RFTN1 EIF5B HNRNPDL PSMC3 EIF4A1 SNX5 RPS21 ERP44 U2AF1 RPL17 RPL5 DDX1 SLC2A3 SLC1A5 SF3B4 CCT4 TECR SMARCC1 FKBP3 PRKDC LARS2 LARS1 HEXB EIF2S2 MXRA7 PDIA6 NUCB1 TMED7-TICAM2 STXBP3 MYL6 RPS3 HNRNPUL2 AARS1 TIAL1 IDH3B GET3 MPST SELENOT ODR4 RTN4IP1 PPIL4 CHORDC1 DDX6 ATP2A2 HINT2 ACADVL RPS2 MAP4 SCP2 MRPS31 DNAJA2 HLA-C RAB12 VPS26A CAT HDLBP SOD1 SNX2 NUP214 CCT6A USO1 ITGA1 DNAJC19 POFUT1 HSPA1B RPL10A SERPINE2 MTHFD1L NIBAN1 TMX4 MRPS35 SUMO1 EIF3M FIP1L1 VMA22 NPM3 ADPGK LACTB2 CNPY4 PDCD6IP UQCRC2 SET HDHD5 KARS1 OSBPL8 SAR1A TLN1 ACAD9 SDHB MCM4 PHB2 MRPS18B COA6 RPS8 MRPL11 COLGALT1 LONP1 CAPRIN1 TMOD3 SAMM50 ACO1 P4HA1 NCSTN VPS28 SKP1 MRPS9 NDUFB9 EPS15 BCL2L1 RPS27L PSMD1 IMPDH2 HNRNPK PTGR3 CCAR1 CYB5R1 NDUFB3 HDGF PSMD11 RPS23 MRPS7 MDH1 PODXL OGDH TXNL1 MRPL44 DPYSL2 UBAP2L NDUFV2 NDUFA8 CEBPZOS EWSR1 CD58 PSMA1 EIF3L RPS13 HNRNPC OSBP DYNLL2 AK4 TPI1 SLC25A11 TST ITGB1 LUC7L2 CYCS SF3B1 RAB11FIP5 SF3B3 STK24 DGUOK APOOL POLR2H EEF1G SRP9 RPS24 COPB1 COPE ERGIC3 ERLIN2 TAP1 COXFA4 YLPM1 FAM3C GOLGA5 GGH RNH1 EIF3A EXOSC9 TIMMDC1 CAPN2 KHSRP IFI16 RPL10 SKIC8 CCT3 ERO1A CLPX RBBP4 SPTAN1 ANXA1 EEA1 P4HA2 ACTB PNPT1 H1-2 RPL6 RPL32 RPLP2 ARMC10 LYRM7 STRN PHGDH MRPL16 LAMC1 PMPCA RPL37A ETFB LMNB2 DNAJC13

Column: mmc1.xlsx-TableS8_pSILACres_Rchannel-Gene_names
Caption: Supplemental Tables S1–S8
Genes (1046): HNRNPU NDUFB4 RAB10 HSD17B10 GBA1 NDUFA8 ACOT9 ROMO1 SOD2 UQCRC2 ANKFY1 SNRPD2 H1-10 ALG2 ATAD3A DDX46 ACP6 CLCC1 SLC25A10 POGLUT2 FUBP1 TMED9 CLINT1 PTGES2 EIF5A VAMP5 MRPS26 G3BP1 EEF2 LEMD2 SLIRP HNRNPA0 STIM1 DCBLD2 AARS2 API5 ITGB1 HSPE1 FUS PI4K2A ZC3HAV1 NSDHL HACL2 PLIN2 LGALS3BP RPL13A LMNA ATP5PF SDHB RPL11 HDLBP TOR1AIP1 GANAB NUCLEOLIN ATXN2L RPS27A SNRNP70 COX6B1 TXNRD1 NDUFA2 TPP1 PHGDH EZR GNAS FKBP10 GSTP1 ENO1 CLTA ATP5PD CDK9 POFUT1 SLC25A13 ILF3 EIF6 SSBP1 PSMD3 SNRPF HNRNPA3 LMNB2 RPS21 USP14 NDUFA12 TSPO LMNB1 PLOD3 NDUFS6 UQCRH MRPL14 SMARCC2 YWHAB LAMTOR2 HADHA ZYX PPP1CB FAM120A EXOG RUVBL2 SEC61B CSTF2 PSMC4 RPL18 CHTOP RPS13 DYNC1H1 AFG3L2 ERO1A USP7 ILF2 STOML2 FLNB NFS1 H2BC15 NACA GPS1 ATP5PO LDHB IGF2BP2 ITPR3 SPTLC1 RAP1B TMEM43 PPP1CA IGF2BP1 SFXN3 RPL15 NUP155 GPI COX7C MYH9 RALA TOMM40 RPS7 APP UBA2 AGPAT5 SSR3 HLA-DQB1 DDX54 CLIC4 MCCC2 TPI1 MRPS21 TACC1 GLUD1 TMEM106B IDH3A ATP6V1B2 MRPL49 HSD17B4 PCBP2 PFN1 C1QBP NFXL1 NDUFB9 TUBB4B ALDH1B1 GPD2 ARHGEF2 SRRM2 GNG12 FKBP4 NDUFS3 SLC16A7 PSMA3 EIF3I IL13RA2 ASAH1 PPP1R18 ETHE1 FTH1 HSPA5 ACBD3 PDIA5 RPL5 RPL22L1 GNA11 RCN2 ACBD5 TVP23B M6PR SLC39A14 EIF3F NIBAN2 SYMPK PXN MCM7 HSPA8 PSMA1 ME2 IQGAP1 CYB5B COA4 SRP14 EML4 PTCD3 SPTAN1 RHOC GNB1 MMAB CCAR2 MRPS31 PCMT1 UBQLN1 OXCT1 CD70 EPRS1 ESYT2 CORO1C MRPS34 TAGLN2 MT-CO2 TUBB6 CAPG DDX1 PLXNB2 PRAF2 NME1-NME2 HK1 DNAJA1 PTPN1 VAT1 STIP1 RNMT CAVIN1 G6PD RPS3A DERL2 PSMA6 PABPC4 TIMM50 ACLY EEF1A1 RAB12 PELP1 IMMT PML GRN PRKCSH GNA13 RPL36 ANXA5 RHOT2 PGK1 MEAK7 SNRPG LTBP3 MRPS18A HNRNPK SFXN1 TECR EMC1 DLST TNPO1 PLEC SCARB1 RAB21 LMAN2 MAP4K4 MYADM ETFB PSMD11 TUBA1B NAPA TOM1 RDH11 NAP1L1 RPL10 XPO1 LASP1 ECE1 RPL7A UQCRC1 RPS25 EIF4G1 SQSTM1 LSG1 ARMC10 CAD EIF3L AGPS TIMM8A SDF2L1 NCBP1 TMEM109 MGST1 MRPL53 CLIC1 VAPA LONP1 MRPS11 AUP1 VAMP3 TPR SDCBP HNRNPUL1 RPS9 SART3 KPNA2 PDIA3 RSL1D1 PSMC6 ANXA6 HNRNPUL2 ATP2A2 MRPS14 AIMP1 PSMC1 LGALS1 COLGALT1 RPS8 ESYT1 CCT4 PKM PDLIM1 SF3A3 RAB14 GLG1 RPL4 MVP YWHAE SEC23A CAPZB MRPL55 SLC35A4 TSLIG3A PLOD2 MRPS2 YBX1 STOM ATP6V1G1 HLA-B RPL18A PDHB PMPCA NUMA1 PRKAR2A RPL13 DUT RPL36A HIBADH SLC25A1 HSPBP1 SCRIB ANXA1 EIF2S1 BAK1 PDIA6 LAP3 UQCRQ APMAP SRSF2 SCAMP3 HADHB ERP44 YWHAG CALR CPT1A SLC25A24 LDLR PGRMC1 HTRA2 HAGH RBM3 CCDC47 HLA-DPB1 SRP9 TRMT112 HRAS PDLIM7 CPSF6 ITGA2 ERP29 RPS18 MTDH LYPLA1 NDUFS7 RPS2 TDRKH P3H1 PRMT1 PDLIM4 FTL RBBP7 LUC7L3 TARDBP DAZAP1 XRCC5 SH3BGRL3 GDI2 TRIM28 GSTK1 HNRNPA2B1 TAF10 KGD4 OCIAD1 PPT1 PUF60 DNAJC10 PSAT1 PNPT1 GOLGA2 CD44 MESD CAPZA2 LYRM7 CCN1 HSPD1 PHB1 HDAC1 AP2B1 MRPL13 LACTB2 TPM4 PDCD6IP OGFR TSLIG3B COX5A ECI2 CD74 CTSZ OGDH PSMA7 TPD52L2 COPG1 DDX39A SRGAP2 ZNF428 CBR1 MRPL10 CCT6A ACAD9 HPCAL1 RTN4 MRPS9 TMTC3 CSPG4 RRBP1 PYGB RPL12 SRRT HDHD5 TOMM22 HNRNPM NCLN POGLUT3 ITGA3 RPSA RPS23 RPL28 TLN1 RTCB BTF3 SCCPDH RAB7A MTX2 CHD4 RPL27 AP2M1 NDUFS1 AXL LAMP1 NDUFS2 AK2 DHX9 ATP5MF-PTCD1 PDCD5 ACOT7 NDUFS8 MTG1 CD59 MRPL1 ATP5PB PPIB SNRNP200 EIF3B IKBIP HAX1 MAT2A SRPRA RPS5 SRP54 HLA-DRA MAVS TBL2 SUN2 MRPL11 MYL6 MOGS CALU CTSB SCFD1 PRPF6 COMT UGGT1 NSF CHP1 ERLIN1 FKBP8 HACD3 NPM3 CORO1B EEA1 BAG3 PCK2 GLO1 ATP5F1B RPL10A SF3B1 CYC1 NCSTN YWHAZ PNPLA6 PGAM5 MTREX CKAP5 PHF5A MRPL24 LARS1 INF2 FLNA YME1L1 GM2A PRPF19 RAB8A NUCB1 ITGA6 ATP13A1 YWHAQ VDAC2 EIF2S3 NUTF2 RPL19 ATP5ME RPS14 ASPH TM9SF2 ABCD3 TOR1AIP2 NDRG3 TFRC TOMM7 EEF1D NPM1 MFN2 SET RPL7 MDH2 CYB5R3 SLC49A4 SF3B2 SFPQ EIF3A MYBBP1A ATL2 APEH AHNAK FECH APOOL SF3B3 TKT RPN2 DDX21 ZC3H4 CACYBP ACO2 COPB1 PITRM1 RPS4X GOT2 AK3 DLD EIF3D TARS2 LAMB1 NDUFAF3 MCAM HNRNPF MELTF NUP35 MRPL23 TOMM34 RTRAF ECH1 ENG CTNNBL1 HSPA4 CSNK2B IPO5 OPA1 HADH ITGB3 NOMO3 KHSRP KCNN4 SYNE1 BAG2 UBA1 TMUB1 HLA-A LRP1 ETFA PRKAR1A PES1 ACAT1 CANX PRRC2A SRSF3 HGS ANPEP ATAD1 TCP1 AP1S1 ACAA2 S100A13 SEC11A GOLGB1 RPS29 HCCS NDUFB1 CPOX ITGB4 SLC35F6 TMEM214 PSMD2 CCT2 MTHFD1 APOO LEMD3 STX12 GNAI2 ABCF1 SLC25A22 VASP HSP90B1 HNRNPH1 DEGS1 SLC27A4 HLA-C LTA4H MRPL48 SERPINB6 ITGAV AKR1B1 CTSA PSMC2 SLC25A6 CSDE1 NONO ACTN1 LAMC1 DDX6 CTNNB1 FASN HSPH1 UBE2G2 YBX3 PCBP1 KTN1 NDUFA7 CHCHD2 SND1 MRPL2 LDHA PABPN1 RETSAT SRP68 FH USP10 MAP4 HSPA6 VIM ATP1A1 RBM4 ALDH4A1 DARS1 HSD17B12 CS TRA2A PRMT5 RPL3 PON2 PGAM1 RPL35A PTGR3 PODXL COX7A2 HMOX1 ALDOA RPS11 NDUFS5 SCO1 ATL3 GID8 PGRMC2 RPL22 VTI1A CCT7 NDUFA13 ACSL3 EIF2S2 NT5E MRPL4 NDUFV1 MRPL47 TIMMDC1 EIF4G2 HNRNPA1 RPL27A PACSIN3 MCM2 ATP6V1A SPTBN1 CLPB SEC61G TIMM44 GNS AKAP12 LBR IARS2 MYOF AIMP2 SNRPN MRPS16 TXNDC5 CAT HNRNPH2 RBM39 PLAT VPS45 RPL8 LIN7C NDUFB7 CDV3 MRPS18B PDP1 HSP90AB1 MTAP DBN1 PSMA5 BAX IGF2R ARPC5 ACOX1 TAP1 MRPL16 PYGM PDE12 RPS24 PPP2R1A RPL21 ELAC2 SRSF6 PDHA1 PRDX3 NUFIP2 ARL6IP5 PDIA4 NAPG MIF DECR1 HNRNPR PPP1R14B MRE11 LRPPRC PA2G4 SPCS2 TTC1 TIMM13 MAGEA4 ALDH18A1 EIF4A1 DNAJB11 EEF1G BSG MRPL43 CRIP2 RNH1 ADGRA3 CSTB PRPF8 PSMD7 SUMF2 CTSC RHOG CCT8 DDX42 SNRPD1 RPS27L PFDN2 PLOD1 CIRBP NHERF2 STXBP1 TOMM70 PC SLC44A1 EFHD2 ANXA2 YARS2 CYB5R1 RPS10 PSMA2 CNBP THRAP3 KDSR MRPL46 DDX39B NARS1 IFI30 RAB11A PRDX6 ELOB SUCLA2 QSOX2 VGF CCT5 ECSIT CAPZA1 DPM1 ALYREF TIMCC TMED4 NDUFA5 RPS20 AMIGO2 RAB5C ACADM NDUFB10 RPS3 CNP CTTN SCARB2 SAMM50 DHRS4 HSP90AA1 DDOST SNX3 AARS1 PMPCB HEXA NIPSNAP1 RAB6A AP1M1 EIF3C SF1 DDX17 SDHA SLC25A3 UPF1 HYOU1 SERPINE2 INTS7 NUP93 MDH1 MATR3 ECHS1 TRMT10C RPS28 GET3 SLC7A5 NNT NDUFA10 CNPY2 DHX15 SYNCRIP HNRNPC COX4I1 PCYOX1 HLA-DPA1 DPY30 MAPRE1 RBM8A DDX3X GNAI3 FLOT1 TIAL1 TGM2 SAE1 SLK TIMM10B ACADVL ATP2B1 PRDX2 TPBG PLIN3 LAMP2 SNRPD3 VARS1 ITGB5 GOT1 EGFR HUWE1 HLA-DRB4 SNTB2 DNAJA3 GAPDH RAE1 PSMB1 FAF2 PIP4P2 CUTA RAB13 CRYZ TRAP1 TMX3 MSN CTNND1 RARS1 MICALL1 RPS26 CTNNA1 RPL6 VCL C11orf58 HEXB SERBP1 DNAJC3 LETM1 TP53BP1 FKBP1A MRPS22 EDEM2 KPNB1 MRPL27 NDUFV2 PRKDC MRPS28 DDX5 ATP5F1A PABPC1 ERAP1 MYH10 IGF2BP3 SRP72 CAVIN3 SOD1 ENDOD1 PPIA WARS1 EEF1B2 VAMP2 UQCRB HSPB1 P4HA2 RPS16 HSPA1B RACK1 HCFC1 TAF15 PARP1 RPL30 HMOX2 MINPP1 DNASE2 PSMC3 UAP1 HLA-DRB1 ITPRID2 TUBB RPL31 MRPL17 FUBP3 LRRC47 CLNS1A LUC7L2 SLC3A2 CMC1 RAD50 EWSR1 CLTC SDF2 P4HB STX7 POLR2B STT3A CCT3 ATP5MG COTL1 SPR ATP5F1C WDR1 MRPS23 ADAM10 ACAA1 MTX1 LIG4 PFN2 HSPA9 TMPO PTBP1 GNB2 SERPINH1 SLC1A5 NAP1L4 LMAN1 CTSD FDXR GPX8 VCP EHD1 RHOA MME SEC13 NIBAN1 SHMT2 STT3B SNAP23 AP2A1 PRDX1 PARK7 VDAC1 ACTN4 LRRC59 PHB2 RBM14 DARS2 MLEC TMX1 PSMD13 RMDN3 MED15 SRSF1 RPL14 PRDX4 RPS19 ACTG1 VMP1 RPN1 ABCB10 RPL24 GLS SPARC TUFM GLRX5 H2AC14 LIMA1 EPHX1 TXNDC17 MTCH2 CELF1 SEC22B RPS15A CKAP4 GOLIM4 MTA2 GALNT2
